Paper: PMC4086096
Source: Rummagene, which extracts columns of genes from supplementary tables. Genes are given as human symbols even where the study used another organism, and not in the table's order.

Column: supp_gku433_nar-00366-web-b-2014-File006.xls-target-Unnamed_5
Caption: Supplementary Data
Genes (438): FDFT1, MAT1A, METAP1, GSTT1, HLA-E, HMGCR, PPIA, FABP4, CPB2, CASP1, CXCR4, GIMAP2, ABCB6, FKBP1A, METAP2, MAPKAPK3, TEK, ATP7A, PRKACA, SIGLEC5, PTPN1, STIP1, RARG, PDE7A, CRABP2, TRAF6, DHFR, ABL1, PEX5, ST14, TAP1, HPN, HIF1AN, ARG1, MAP3K9, GSTA1, ABCB10, ADAMTS5, ABO, DUSP3, PDE8A, JAK2, MAP2K1, PDHA1, JAK3, ALDH5A1, MMP12, LGALS1, MGAM, GSTA3, ITGAL, CDK2, ORM2, FGFR2, NAMPT, PRKCB, AURKA, MAPK9, MMP9, ALK, EPHX2, TTK, ADAM17, SDCBP, GSTP1, ALDH2, CTSG, SRC, NCBP1, NNMT, HNMT, SULT2B1, ADH4, ECE1, ESR1, TPI1, JAK1, EPHB4, TNNC1, LANCL1, PLAA, METTL1, PIM1, DUT, CTSL, INSR, NAALAD2, SERPINA7, GBA1, PPP1CC, CPA1, CA4, USH1C, GGA1, MDM4, AKT2, LPA, POR, PDE4B, TGFBR1, FGFR1, GRB2, DDAH1, PTEN, CDK5, HDAC2, PPARA, DLG1, GSTM1, NR1H4, PARP3, GART, MDM2, CA2, CHKA, KHK, SFN, NME1, TRAF2, PARP1, BIRC7, CSNK2A1, FOLH1, ROCK1, ODC1, IRAK4, MTAP, PLAU, NUDT21, KIF11, BCKDHA, QPCT, KDM5A, SCML2, PPARG, NCK2, ADORA2A, PARP2, FNTB, AR, DHX9, BCL2L1, NAT2, BRAF, CMA1, HLA-B, BRCA1, HDAC7, PDK4, MMP7, C1QA, KDM4A, MAPK3, TNKS2, GSTZ1, MMP1, GGPS1, NXF1, MMP20, BCL2, SND1, RNASE3, MAPK14, GATM, CTSD, FARS2, CLCN5, MME, F10, SULT1E1, DAPP1, ADH1A, PARN, TNK2, PTPRB, CALCRL, GSTK1, SERPINC1, NR1H3, WDR5, CSF1R, KMT2A, RXRA, S100B, FABP3, PRSS8, AP4M1, RPS6KA1, GSTO1, PNKP, GAMT, CHEK1, PDE3B, FKBP3, EIF4E, IL2, NEK2, CD38, HSD17B4, EHMT2, PLK1, PPP2R1A, UMPS, CASP8, DPP4, EHMT1, ADH1B, RBP4, CFD, TGM2, CA13, ESR2, CHEK2, PRKCQ, ACE, PDE2A, HSD17B1, BACE2, F8, F7, PLG, AMY2A, GNAI1, AMD1, TPH1, ITK, ADH5, NAT1, MET, KYAT1, MERTK, IGF1, AFDN, ARNT, PAK1, EGFR, YWHAZ, PGR, PPARD, ADH1C, CSNK2A2, EEA1, NAE1, ADH7, ORM1, MAOA, RNASE2, PTK2B, MMP8, S100A7, LCK, VDR, AKT1, RET, GSTM2, MAPK8, KDM1A, PRSS3, HDAC4, RLBP1, CASP3, SHBG, GRK6, PDE9A, CDA, KAT2B, F2, UBR2, NQO1, NQO2, TYMS, MAPK10, GLO1, CPA4, G6PD, HLA-A, EED, MAN1B1, NT5M, CFTR, PDE4D, PDE4A, HTRA1, GSTA4, RB1, PLAT, PLEK, CA1, ASPA, ZAP70, PLA2G2A, ARG2, FABP7, HCK, ESRRG, VCP, ABCC1, ATIC, F9, BCHE, PREP, TGM3, PDCD6IP, WEE1, DYRK1A, KDR, CDK6, TLE1, NCF4, HSP90AB1, PDK3, TYK2, TNFRSF1A, SULT2A1, DCPS, RARB, TP53, ME2, MMP13, ADK, SULT1C3, BTK, SPOP, NUDT2, CTSB, COMT, SFTPD, HSP90AA1, PRKCI, CHKB, CASP7, GSK3B, UNG, MAPK1, MAPKAPK2, ALB, MMP16, TPSB2, GRK2, SYK, MIF, ERBIN, ADAMTS4, TTR, CDC42, SULT1B1, PDPK1, NRP1, ACACB, HSD17B10, TIAM1, LGALS3, SGK1, LYN, NR1I3, L3MBTL2, SIRT5, MMP3, APCS, GNMT, NME2, XDH, KMT5A, GZMB, PYGL, CBR3, FDPS, PDK1, BRD4, ALDH3A1, PNP, HDAC8, ELANE, IGF1R, SNUPN, MAOB, F11, CTSK, KIT, PPP1CA, HPRT1, SULT1A1, PAK4, LTA4H, DCK, BACE1, BCL6, TJP1, PYGO1, TSG101, HPGDS, HRAS, ALDH7A1, ERBB4, PKM, MDC1, GLTP, SERPINE1, ZCWPW1, XIAP, CHIT1, RAC1, THRB, REN, PCK1, ARSA, PRKCA, GZMA, FBP1, PDE5A, LCN2, NR3C1, FYN, ARHGAP9, GSTA2, AIRE, NR1I2, PNMT, IDE, KLK5, TYMP, AGXT, ACP3, PTK2, PTPN11, GSTO2, PIN1, NR1H2, CBR1, THRA, CTSS, SULT1A2, SULT1C2, SPG7, TPMT, PIK3CG, PIR, CES1
